Paper: PMC13808891 (part 1 of 3)
Gene lists read by software from the paper's tables and supplementary files (Rummagene). Names were converted to human gene symbols, whatever the organism studied; row order is not kept.

Column: 41598_2026_73915_MOESM3_ESM.xlsx-HT1197_Con_vs_W0164-Gene
Genes (100): ADAMTS7, AJM1, AKR1C1, ANKRD22, ASS1, ATF5, B4GALNT4, BDNF, BEAN1, BTN3A1, CARD6, CASQ1, CDC42EP5, CERS4, CHP2, CLIP2, CRACD, CYP24A1, DBNDD1, DBP, DEPP1, DIXDC1, EME2, ENO2, F2R, FAM222A, FANK1, FBLN7, FBXO2, FBXO36, FCHO1, FHL1, FST, GDPD1, GLRB, GPR155, GYG2, HDAC5, HID1, HSPA2, HSPA6, IL1B, IL6R, JAK3, KLF9, KLRF2, LANCL2, MAST1, MT1H, MXI1, NOTCH3, NOXO1, NPB, OBSCN, P2RX2, P3H3, PALM, PCED1B, PDGFRL, PDK4, PLPPR3, PNMA8A, PPARA, PRKAA2, PTGR1, PTHLH, PXYLP1, RAB29, RAB3A, RAB5IF, RASSF5, REEP6, RFX3, RGL3, RPS6KA5, S100A14, SCNN1A, SDHAF4, SEMA4G, SEMA6B, SEPTIN6, SLC1A7, SLC25A23, SLC29A4, SOX12, SPRR1A, SPTBN5, SUSD3, SWSAP1, SYNGR1, TBC1D4, TMOD2, TNFRSF1B, TP63, TTC39B, UBE2L6, UNC79, YPEL2, ZC3H6, ZSCAN4

Column: 41598_2026_73915_MOESM3_ESM.xlsx-HT1197_Con_vs_W0166-Gene
Genes (854): ABCC3, ABCG1, ABTB1, ACAP1, ACAT2, ADAMTS7, ADAP2, ADM, ADRB2, ADSS1, AKR1C1, AKR1C3, ALDH1L2, ALDH6A1, ALDOC, ALG14, ALPG, AMT, AMZ1, ANG, ANGPTL4, ANKRA2, ANKRD30BL, ANKRD37, ANXA8, ANXA8L1, AOC2, AOC3, APOBEC3H, APOE, ARAP3, ARC, ARFGEF3, ARHGAP11A, ARHGAP30, ARHGEF39, ARL8A, ARNT2, ARRDC4, ART4, ASIC1, ASIC3, ASNS, ASPM, ASPNAT, ASS1, ASTE1, ATAD3C, ATF3, ATG16L2, ATP8B3, ATPSCKMT, AURKA, AURKC, AVPI1, B3GALNT1, B3GALT4, B3GLCT, B4GALNT4, BAHCC1, BAIAP3, BBC3, BCAM, BCL2L11, BCL3, BCL6, BCORL1, BDKRB1, BDNF, BEAN1, BEX2, BHLHA15, BHLHE40, BIK, BIRC5, BLM, BLVRA, BMP6, BNIP3, BRCA2, BRCC3, BTBD19, BTBD8, BTN3A1, BUB1, BUB1B, C12orf43, C17orf100, C1QTNF6, C1R, C2, C3, C5AR1, C8orf48, C9orf72, CABYR, CASKIN1, CASQ1, CATSPERG, CAVIN2, CBARP, CBX4, CCDC154, CCDC17, CCDC171, CCDC28B, CCDC39, CCDC88B, CCIN, CCN2, CCNA2, CCNB1, CCNE2, CCNF, CD68, CDC25A, CDC42EP5, CDCA3, CDCA7, CDH16, CDH8, CDK18, CDKN1A, CDKN1C, CDKN2D, CDR2L, CEBPB, CENPE, CENPF, CENPI, CEP128, CEP85, CEP85L, CERS4, CFAP44, CFAP96, CGB7, CHAC2, CHAD, CHP2, CHST4, CHST6, CIP2A, CITED2, CKB, CLDN1, CLIP2, CLK3, CLMN, CLN6, CLSPN, CMPK2, CMTM8, COL11A2, COL12A1, COL5A2, COL9A2, COQ8A, CORO2A, CRABP2, CRACD, CRCT1, CREBRF, CRYAB, CSRP2, CSTA, CTAGE1, CTH, CXCL1, CYP11A1, CYP1A1, CYP7B1, DARS2, DBNDD1, DBP, DCN, DCST2, DDIT3, DDIT4, DDN, DDX60L, DEDD2, DEF6, DENND2B, DENND2C, DEPDC1B, DEPP1, DHDH, DHFR, DHFR2, DISP2, DIXDC1, DKK2, DLGAP5, DLL4, DLX2, DLX5, DNAH10, DNAJB1, DNAJB4, DNAJB9, DNHD1, DQX1, DRC8, DSCC1, DSEL, DTWD2, DTX3L, DUOX1, DUSP1, DUSP5, DUSP6, DYNLT4, E2F2, E2F8, EBI3, EFEMP2, EFNA2, EFNB3, EGR1, EGR2, EGR3, EHF, ELAC1, ELF3, ELOVL3, ELOVL4, EMP1, ENKUR, ENO2, ENOX1, ENTPD2, EPGN, EPHB2, EPHB3, ERCC6L, ERN1, ERO1B, ERVV-2, ESCO2, ESPL1, ESPN, EXO1, EXOG, EYA1, F2R, FADS3, FAIM, FAM111A, FAM111B, FAM117A, FAM171A2, FANK1, FAT2, FBXL16, FBXO16, FBXO2, FBXO32, FBXO36, FCHO1, FEN1, FEZ1, FGFBP1, FHIP1A, FHL1, FIGNL1, FN3K, FNDC4, FNTB, FOS, FOSB, FOXM1, FST, FTL, FXYD3, GABARAPL1, GABBR1, GADD45A, GADD45B, GADD45G, GAL3ST4, GCNT4, GCOM1, GDAP1, GDF15, GDPD1, GEN1, GGT1, GINS1, GINS2, GINS3, GIPR, GKAP1, GLS2, GMNN, GPR155, GPRC5C, GPX3, GRB7, GREB1, GRID2IP, GRIN2C, GRIN3B, GRIP1, GRIP2, GRM4, GSDMB, GSDME, GSTM3, GTSE1, GUCA1B, H1-0, H1-10, H1-2, H1-4, H2AC13, H2BC9, H3C10, HAP1, HASPIN, HAVCR1, HBEGF, HBP1, HCFC1R1, HDAC5, HDGFL1, HECA, HELLS, HENMT1, HEPHL1, HES1, HES2, HID1, HK2, HKDC1, HMMR, HNRNPM, HOXA7, HRNR, HSD11B1, HSD11B1L, HSD17B14, HSPA12A, HSPA12B, HSPA1A, HSPA1B, HSPA6, HTR1D, HUNK, ICAM5, ID1, ID2, IER3, IER5, IFI44L, IFIT1, IFIT3, IFRD1, IFT140, IGF2, IL10RA, IL11, IL12A, IL17RD, IL1A, IL1B, IL1RAPL1, IL33R, INPP5D, INTS7, IPO4, IRS1, IRS2, ISL2, ITPR1, JADE2, JAG1, JAK3, JUNB, KCNAB2, KCND1, KCP, KDM3A, KDM7A, KDM8, KIAA1755, KIF11, KIF17, KIF18A, KIF18B, KIF20A, KIF23, KIF24, KIF4A, KIFC1, KLF11, KLF2, KLF9, KLHL15, KLHL24, KLHL4, KLRF2, KNL1, KREMEN2, KRT14, KRT16, KRT17, KRT5, KRT81, LAMB4, LANCL2, LCMT2, LDAF1, LHX6, LIN7B, LIPT2, LMNB1, LOX, LPAR3, LPCAT4, LRP2, LSP1, LSS, LTBP4, MAFB, MAFF, MAP1LC3C, MAP2K6, MAPRE3, MARK4, MAST1, MAST3, MAT2A, MCAM, MCM3, MCM4, MCM5, MCM6, METTL27, MFAP3L, MICB, MIOX, MKI67, MLF1, MLLT11, MLXIPL, MMP1, MMP11, MMP13, MMP17, MMP25, MMP28, MMRN2, MOCS3, MSX1, MT1F, MT1H, MT1X, MT2A, MTARC1, MTHFD1, MTURN, MUC3A, MX1, MXD1, MXI1, MYBL2, MYEOV, MYH7B, MYO15B, MYOM1, MYOM3, MYRF, NAB2, NCAPG, NCAPH, NCOA5, NDC80, NDRG1, NECTIN4, NEK3, NEURL1, NFATC4, NFIL3, NFKBIA, NFKBIZ, NGFR, NKAIN2, NKAIN4, NKD2, NLGN2, NOCT, NOL4L, NOTCH3, NOTUM, NOXO1, NPNT, NR1D1, NR4A1, NR4A2, NR4A3, NRARP, NRK, NRXN3, NSUN7, NUPR1, NWD2, OAS1, OAS2, OAS3, OBSCN, OIP5, OLFM2, OSER1, OSGIN1, OTUD1, OVOL1, OXTR, P2RX2, P3H3, P4HA1, PACC1, PADI4, PAIP2B, PALM, PANX2, PAPLN, PARD6B, PARP9, PBK, PCBD2, PCDHGA3, PCED1B, PCSK4, PDE4C, PDGFD, PDGFRB, PDGFRL, PDK4, PDSS1, PELI1, PER1, PFKFB3, PGF, PHEX, PHF1, PHF19, PHLDA2, PIF1, PIGW, PIGZ, PIM1, PIR, PKD1L2, PKP1, PLCD1, PLCXD2, PLD6, PLEKHA4, PLEKHF1, PLEKHG5, PLK1, PLK3, PLLP, PLPPR3, PLXNB3, PMAIP1, PNMA8A, PNPLA7, PNRC1, POGLUT3, POLA1, POLE2, POP1, POU2F2, POU2F3, POU3F1, POU3F2, PPARA, PPFIA3, PPFIA4, PPM1J, PPP1R15A, PRC1, PRDM1, PRELID3A, PRKAA2, PRMT6, PROB1, PRODH, PRR22, PRR7, PRSS22, PSRC1, PTAFR, PTGR1, PTGS2, PTHLH, PTP4A3, PTPN13, PTPRH, PXYLP1, PYCR3, PYGM, RAB29, RAB39B, RAB3A, RACGAP1, RAD54L, RALGDS, RAPGEF3, RAPGEF5, RASAL1, RASGRP1, RASGRP3, RASSF5, RBFOX3, RBM24, RBM44, REEP6, REP15, RFX3, RGL3, RGS16, RGS2, RHCE, RHEBL1, RIBC2, RIGI, RMDN2, RNASE1, RNASE4, RNASE7, RND1, RNF103-CHMP3, RNF122, RNF169, RNF222, ROBO3, RORA, RPS6KA5, RRM2, RSAD2, RTN2, RUNX3, RYR1, S100A14, S100A2, S100A9, S100P, SALL4, SAMD11, SAMHD1, SAT1, SBK1, SCARA3, SCFD2, SCNN1A, SCNN1D, SCNN1G, SEL1L3, SELENOM, SEMA3B, SEMA4G, SEMA6B, SEMA6C, SEMA6D, SERINC4, SERPINB2, SERPING1, SERTAD4, SETMAR, SH2D2A, SH2D4A, SHCBP1, SIGLEC5, SIPA1L2, SIRPA, SKA3, SKIDA1, SLC12A7, SLC16A14, SLC16A6, SLC1A7, SLC22A1, SLC22A14, SLC23A2, SLC25A23, SLC25A25, SLC25A29, SLC25A53, SLC27A1, SLC29A4, SLC30A1, SLC35G1, SLC38A5, SLC48A1, SLC4A11, SLC52A1, SLC5A5, SLC67A1, SLC6A8, SLC7A11, SLC7A4, SLC8A1, SLC9A5, SLCO4A1, SLPI, SMC2, SMOX, SNAI1, SNCA, SNRNP25, SOCS3, SOWAHA, SOX12, SOX8, SP110, SPAG4, SPARCL1, SPC25, SPDYE6, SPEG, SPIRE2, SRCIN1, SRGAP3, SRXN1, STBD1, STC2, STEAP4, STIM2, STS, STX11, STX1A, STXBP4, SUSD3, SUV39H1, SWSAP1, SYCP2L, SYNGR1, SYNGR3, TACC3, TAF9B, TAS1R3, TBC1D4, TBKBP1, TBX6, TCF19, TCP11L2, TENT5C, TESK2, TEX14, THBD, THBS1, THEMIS2, TICRR, TIGD3, TIMELESS, TIPARP, TJP3, TLE6, TLR4, TLR5, TM4SF1, TMC4, TMEM178A, TMEM225B, TMEM52, TMEM74B, TMEM8B, TMPRSS4, TNC, TNF, TNFAIP3, TNFRSF1B, TNFSF14, TNFSF9, TNNI2, TNNT3, TOB1, TOE1, TOP2A, TP53INP2, TP63, TPM1, TPX2, TRIM14, TRIM25, TRIM3, TRIP13, TRIQK, TRPV6, TSEN2, TSNARE1, TSPYL2, TTC39B, TTYH1, TUBA4A, TXNIP, TXNRD1, TYMS, UBC, UBE2L6, UBTF, UGCG, UHRF1, ULBP1, UNC13A, UNC5B, UNG, UPK3B, UPP1, USP2, VANGL2, VASN, VEGFA, VIM, VPS37D, WDR47, WDR76, WHRN, XAF1, XXYLT1, YPEL2, YPEL3, YPEL4, YY2, ZC3H12A, ZC3H6, ZFAND2A, ZFP36, ZFP36L1, ZFP57, ZNF257, ZNF280A, ZNF296, ZNF333, ZNF337, ZNF367, ZNF43, ZNF460, ZNF503, ZNF581, ZNF600, ZNF667, ZNF670, ZNF726, ZNF750, ZNF780B, ZNF841, ZNF883, ZSCAN18, ZSCAN4, ZWINT

Column: 41598_2026_73915_MOESM3_ESM.xlsx-SCaBER_Con_vs_W0164-Gene
Genes (284): ABCA2, ABCG1, ABTB1, ACBD4, ADAMTS13, ADGRA2, ADM2, AKR1B15, AKR1C1, AKR1C2, ALDH1L1, ALDH1L2, ALOX12B, ANG, ANKRD6, ARHGEF25, ASNS, ASPNAT, ASS1, ATF3, ATG16L2, B4GALNT2, BAIAP3, BBC3, BCAN, BEX2, BLACAT1, BRSK1, BSN, BSPRY, C17orf100, C1orf53, CACNA1G, CBLN2, CBS, CCL3, CCNG2, CDC42EP5, CDH5, CDK5R2, CECR2, CHAC1, CLCNKB, CLDN16, CMPK2, COL4A1, COL4A3, COL8A2, COX6B2, COXFA4L2, CREBRF, CSF1R, CSF2, CTH, CXCL10, CYP4F3, DBNDD1, DCST2, DDIT3, DDIT4, DIO2, DIRAS3, DNER, DOK3, DPPA2, ECM2, EFCAB13, EFEMP2, EID3, ENO2, ENTPD2, ESM1, EVI2A, EVI2B, FA2H, FAM131C, FAM171A2, FAM221A, FAM222A, FCGRT, FKBP1B, FNDC11, FOLR3, FOXC2, FRAT1, FSIP2, FUT3, GAB2, GABARAPL1, GABBR1, GDF15, GDPD1, GIPR, GJB4, GNLY, GOLT1A, GPSM1, GRAMD1B, GRB7, GRHL3, GSDMB, GUCA1B, HDAC5, HERC6, HES7, HKDC1, HPCAL4, ID2, IFI44L, IFIT1, IFIT3, IGF2BP1, IGIP, IL1RN, IL20, INHBA, INHBE, IRF5, ISYNA1, ITGB3, IZUMO1, JAK3, KCNG1, KCP, KDM7A, KIAA0825, KIF12, KIF21B, KLF9, KLHL24, KPNA7, KRT23, KRT34, KRTAP2-3, LCN2, LFNG, LHX6, LMNTD2, LMOD1, LRRC75B, LSAMP, LY96, LYL1, MAP2K6, MAP3K7CL, MEIS3, MGAT4A, MKX, MMP12, MMP13, MMP25, MS4A15, MSANTD1, MUC16, MUC4, MX1, MX2, MYCBPAP, MYEOV, MYH16, MYOM1, MYRF, NAGS, NATD1, NCF2, NDRG1, NFATC1, NFATC4, NINJ2, NKX2-1, NKX2-8, NNMT, NOL4L, NOXA1, NOXO1, NPR2, NR4A1, NUPR1, NYAP1, OAS1, OAS2, OLFM2, OLFML3, OPRL1, OR2A7, OVCH2, PANX2, PCDH9, PCK2, PCSK4, PDE4A, PDGFRL, PDZD7, PER3, PGGHG, PGPEP1, PI15, PIM1, PIP5KL1, PKD1L1, PLEKHG6, PLXNA3, PNRC1, POU2F2, PPP1R12B, PPP1R15A, PRDM1, PROCA1, PRR22, PRR36, PRSS8, PTP4A3, PTPRH, RAB26, RASAL1, RASIP1, RGCC, RHBDL1, RHCG, RIMS3, RINL, RNASE7, RND1, RNF223, S100P, SACK1E, SAMHD1, SCG5, SDHAF4, SELPLG, SERPINA10, SESN2, SHF, SLAMF8, SLC25A27, SLC26A9, SLC29A4, SLC43A1, SLC47A2, SLC4A9, SLC52A1, SLC60A1, SLC9A3, SMOC2, SP110, SP140, SPRR2A, SPRR2E, SYNGR3, TBKBP1, TCIM, TCP11L2, TGFBR3, THEMIS2, TIGD4, TJP3, TLR1, TMC4, TMC8, TMEM187, TMEM61, TMEM8B, TMEM91, TP53INP1, TRIB3, TSC22D3, TSHZ2, TTC39A, TUBB1, ULBP1, ULK1, UNC13A, USP18, VN1R1, VNN1, WIPI1, XAF1, YPEL2, YPEL3, ZBTB20, ZC3H6, ZFP14, ZNF233, ZNF516

Column: 41598_2026_73915_MOESM3_ESM.xlsx-SCaBER_Con_vs_W0166-Gene
Genes (749): ABCA2, ABCG1, ABHD4, ABTB1, ACAP1, ACP5, ACP7, ACTBL2, ADAM22, ADAP2, ADGRL3, ADM, ADM2, AHNAK2, AIFM3, AKAP12, AKR1B15, AKR1C1, AKR1C2, AKR1C3, ALDH1L1, ALDH1L2, ALOX12B, ALOXE3, AMN, AMPD3, ANG, ANGPTL4, ANK1, ANKRD30BL, ANKRD37, ANKRD6, ANO7, ANXA6, AOC2, ARC, ARFGEF3, ARG2, ARHGDIB, ARHGEF2, ARHGEF25, ARID3A, ARID3B, ARL11, ARNT2, ASNS, ASPNAT, ASS1, ATF3, ATG16L2, ATOH8, ATOSB, ATP2A3, ATP2B4, B3GNT7, B4GALNT2, BAIAP3, BAMBI, BBC3, BCAN, BCL2A1, BDKRB1, BDKRB2, BDNF, BEST1, BEX2, BHLHE40, BICDL2, BMF, BMP6, BNC2, BNIP3L, BRSK1, BSPRY, BTBD19, BTG1, BTG2, C11orf68, C17orf100, C1QL1, C1orf53, C3orf52, C7orf57, CA11, CA9, CACNA1G, CACNG4, CALHM3, CAMK1D, CAPS, CATSPER1, CAVIN2, CBS, CCDC86, CCL20, CCL3, CCN4, CCNB1, CCNF, CCNG2, CD14, CD164L2, CD1D, CDC20, CDC42EP5, CDH10, CDH5, CDK5R2, CDKN1A, CDKN1C, CDKN2C, CDKN2D, CEACAM1, CEBPB, CECR2, CFAP96, CGB7, CHAC1, CHIC2, CHRNB4, CHST2, CIART, CIITA, CLCNKB, CLDN4, CMPK2, COL4A1, COL8A2, COX6B2, COXFA4L2, CPNE5, CRACD, CREBRF, CSAG1, CSF1R, CSF2, CSF3, CSRNP1, CTH, CXCL10, CXCL14, CXCL8, CYP4F11, CYP4F3, DAB2, DBNDD1, DCST2, DDIT3, DDIT4, DEDD2, DEPP1, DHDH, DHX37, DIO2, DIRAS3, DKK1, DLG4, DNAJB2, DPPA2, DQX1, DSEL, DUSP1, DUSP5, DUSP8, DYNLT4, DYSF, E2F8, EBLN2, ECM2, EDIL3, EFCAB13, EFEMP2, EFNA3, EGLN3, EGR2, EGR3, EGR4, EID3, ELF3, EMP1, ENKUR, ENO2, ENO3, ENTPD2, EPHB3, EPOR, ERRFI1, ESM1, EVI2A, EVI2B, F2RL2, FA2H, FAM110C, FAM120C, FAM131C, FAM171A2, FAM219A, FAM43A, FAM81A, FAXDC2, FBXO32, FCGRT, FDXACB1, FGFBP1, FHL1, FILIP1L, FLRT2, FMNL1, FNDC11, FNDC4, FOLR3, FOS, FOSB, FOXO4, FRAT1, FTH1, FUT1, FUT3, G0S2, GAB2, GABARAPL1, GABBR1, GADD45B, GAS1, GASK1B, GAST, GCKR, GCSAM, GDF15, GDNF, GDPD1, GDPD3, GIPR, GJB4, GKAP1, GLRX, GNLY, GOLT1A, GPR132, GPR146, GPR37L1, GPR85, GPSM1, GPT2, GPX2, GRAMD1B, GRB7, GREB1, GRHL3, GRWD1, GSAP, HAP1, HBEGF, HCAR3, HDAC5, HEPHL1, HERC6, HES7, HID1, HKDC1, HLA-DMB, HMOX1, HOXC13, HOXD1, HOXD10, HPCAL4, HSD17B3, HSPA6, HSPA8, HYLS1, ICAM1, ICAM5, ID1, ID3, ID4, IFI44L, IFIT1, IFIT3, IFNL1, IGFBP5, IGFN1, IL12A, IL13RA2, IL1A, IL1R2, IL1RN, IL20, IL20RA, IL23A, IL24, IL33R, IL36G, IL36RN, IL37, IL40, IL6R, INHA, INHBA, INHBE, INSIG2, IPO4, IRAG1, IRAK2, IRF5, IRF6, IRS2, ISG20, ISL2, ISM1, ITGA5, ITGB3, ITPKC, ITPR1, IZUMO1, IZUMO4, JAK3, JMY, KCND1, KCNG1, KCNQ4, KCTD11, KDM6B, KDM7A, KHDC1L, KIAA0825, KIF12, KIF20A, KIF21B, KITLG, KLF2, KLF9, KLHDC7B, KLHL24, KLHL4, KLLN, KPNA7, KRT16, KRT19, KRT23, KRT5, LACC1, LAMB3, LAP3, LAT2, LDAF1, LFNG, LGALS4, LGI4, LHX5, LIPH, LMNB1, LMNTD2, LMOD1, LONRF1, LRAT, LRRC3, LRRC7, LRRC75A, LRRC75B, LSAMP, LTBP1, LTBP4, LURAP1L, LVRN, LY96, LYL1, LYPD1, LZTS1, MAF, MAFF, MAFG, MAFK, MAP1LC3A, MAP1LC3B, MAP2K6, MAP3K7CL, MAP3K8, MAPK13, MAPT, MARCO, MB, MBNL3, MCM10, MCM7, MDGA1, MEIS3, METRNL, MGAM, MGAT4A, MKNK2, MKX, MLLT11, MMACHC, MMP12, MMP13, MMP16, MMP19, MMP25, MMP3, MMP9, MOAP1, MOB3A, MOB3C, MRM1, MSC, MTHFD1, MUC16, MUC4, MX1, MX2, MXD1, MXI1, MXRA5, MYEOV, MYH16, MYO15B, MYO16, MYO1G, MYOCD, MYOM1, MYRF, NACAD, NAGS, NATD1, NCF2, NDRG1, NDRG4, NECTIN4, NEDD9, NEXN, NFATC1, NFATC2, NFATC4, NIPA1, NKX2-1, NKX2-8, NLRP3, NNMT, NOD2, NOL4L, NOL6, NOXA1, NPDC1, NPR2, NR1D1, NR4A1, NR4A2, NRIP3, NRN1, NTRK2, NUDT17, NUPR1, NYAP1, OAS1, OAS2, OAS3, OCLN, OLFM2, OLFML3, OPRL1, OR6C2, OSCAR, OSGIN1, OVCH2, OVOL1, PACC1, PADI1, PALMD, PANX2, PARD6B, PARP9, PBX1, PCDH18, PCDH7, PCK2, PDE3B, PDE4A, PDE7A, PDGFB, PDLIM4, PEAR1, PELI1, PFKFB4, PGF, PGPEP1, PHF1, PHGDH, PI15, PIK3CD, PIK3IP1, PIM1, PIP5KL1, PLA2G4D, PLAU, PLAUR, PLCXD2, PLEKHG1, PLEKHG6, PLEKHM1, PLIN2, PLK1, PLXNA3, PMAIP1, PNPT1, PNRC1, POGLUT3, POLD4, POPDC3, POU2F2, PPARD, PPFIA4, PPP1R15A, PPP1R3G, PPP2R5B, PRDM1, PRICKLE1, PRICKLE2, PRR16, PRR22, PRR36, PRSS22, PRSS8, PSAT1, PSG5, PSG6, PTAFR, PTGES, PTGR1, PTK6, PTP4A3, PTPRH, QTRT1, RAB26, RAB42, RAB6B, RAET1L, RAP1GAP, RASAL1, RASD1, RASIP1, RASSF4, RCSD1, RGCC, RGS16, RGS9, RHBDL1, RHCE, RHCG, RHEBL1, RHOBTB3, RHOF, RIBC2, RIMS3, RINL, RIPOR2, RIT1, RNASE4, RNASE7, RND1, RNF122, RNF223, RNF39, RORA, RP1, RRAD, RRS1, RTEL1, RTN2, RTN4RL2, RUSC2, RXRG, S100P, S1PR1, S1PR3, S1PR4, SACK1A, SACK1D, SACK1E, SAMD14, SAMD15, SAMD5, SAMHD1, SCARA3, SCFD2, SCG5, SCNN1D, SCNN1G, SDK1, SEL1L3, SEMA3D, SEMA5A, SERPINA10, SERPINB2, SESN2, SESN3, SFXN2, SH2D2A, SH3GL3, SH3TC1, SHF, SHISA4, SHOX2, SHROOM2, SHROOM4, SLAMF8, SLC10A6, SLC14A1, SLC1A1, SLC1A3, SLC22A1, SLC22A14, SLC25A45, SLC26A9, SLC28A3, SLC29A4, SLC2A3, SLC39A10, SLC43A1, SLC44A4, SLC45A1, SLC47A2, SLC4A9, SLC52A1, SLC7A11, SLC9A3, SLC9A5, SLCO4A1, SLIT2, SMAD6, SMIM14, SMOC2, SMOX, SNAI1, SNRNP25, SOX2, SP110, SPAG4, SPRED3, SPRR2A, SPRR2D, SPRR2E, SQSTM1, SRM, SRMS, SRXN1, SSC5D, ST3GAL1, STAT1, STC1, STC2, STX11, STX1A, SULF1, SUN3, SYNE3, SYNGR3, SYT17, SYT7, TAGLN3, TBKBP1, TBX3, TBXA2R, TCAP, TCIM, TCP11L2, TENT5C, THEMIS2, TJP3, TMC4, TMC7, TMC8, TMCC3, TMEM125, TMEM156, TMEM158, TMEM273, TMEM40, TMEM61, TMEM91, TMEM92, TMOD1, TMPRSS3, TNF, TNFAIP3, TNFRSF1B, TNNT1, TOE1, TP53INP1, TP53INP2, TP73, TRAF1, TRAF3IP3, TRIB1, TRIB3, TRIM14, TRIM22, TRIM6, TRPA1, TRPV3, TSC22D1, TSC22D3, TSLP, TTC39A, TTC9, TUB, TUBA1A, TUBAL3, TUBB1, TUBB4A, TXNRD1, UBE2V1, UCHL1, ULBP1, ULK1, UNC13A, URB2, USP18, UTP20, VASN, VAV3, VEGFA, VLDLR, VNN1, VSIG10L, VSNL1, VWA7, VXN, WFDC3, WIPI1, WNT11, WNT2B, XAF1, YPEL1, YPEL2, YPEL3, YPEL5, ZBED2, ZBTB20, ZBTB46, ZFAND2A, ZFP36, ZFP36L1, ZFYVE1, ZG16B, ZNF488, ZNF516, ZNF608, ZNF699, ZSWIM4

Column: 41598_2026_73915_MOESM3_ESM.xlsx-T24_Con_vs_W0164-Gene
Genes (270): ABCG1, ABCG4, ACAP1, ACHE, ADAM33, ADAMTS15, ADAMTSL4, ADGRB1, ADGRB2, ADSS1, AKR1C1, AKR1C3, ANG, ANGPTL4, AQP3, ARRB1, ASB2, ASPNAT, ATP1A3, AXIN2, B4GALNT1, BAIAP3, BLK, BMF, BMP6, C11orf96, C14orf132, C1QL1, C1QL4, C2CD4C, C2orf78, C5AR1, CA12, CA9, CACNA2D2, CALB1, CAMK1D, CAPN12, CARMIL3, CARNS1, CASKIN1, CATSPERZ, CCL3, CDA, CDH1, CDK5R2, CDKN1C, CEBPA, CHRD, CHRM4, CHRNB4, CILP2, CKB, CLDN4, CLDN7, COL5A1, CORO6, COX6B2, CRABP2, CREG2, CX3CL1, CXCR4, CYP1A1, DACT3, DBP, DEPP1, DLX4, DNAH12, DNM1, DPP4, DTX4, EBF4, EFNA3, EGLN3, EGR3, ELF3, EML1, ENO2, ENTPD2, ENTPD8, EPHB3, EPPK1, ESAM, ESPN, FA2H, FAM117B, FAM131C, FAM13A, FAM171A2, FBXO2, FGFR4, FIBCD1, FOXQ1, GALNT12, GDNF, GFPT2, GIPR, GJB2, GLI1, GPR132, GREM1, GRIN3B, H2AC8, HAPLN3, HAS3, HES2, HILPDA, HSPA12A, ICAM5, IGFBP1, IGFBP3, IGFN1, IGSF3, IGSF9, IL36G, ISM2, ITGA7, ITGAX, IZUMO4, JAG2, JAM3, JPH4, KCNH3, KCNIP3, KCNS3, KIAA1755, KIF12, KLHDC7B, KNDC1, KRT15, LCN2, LFNG, LOX, LRFN1, LRP4, LRRC15, LRRC3, LRRC32, LTBP1, LYPD3, MAN1A1, MAP3K15, MAPT, MAST1, MCEMP1, MEX3B, MMP1, MMP9, MROH6, MUC4, MXI1, MYCL, N4BP3, NACAD, NDRG1, NES, NEU4, NEURL1, NGFR, NOD2, NOG, NR1H4, NSG1, NT5M, NXPH3, NYAP1, ODAD4, OLFML2A, OPRL1, OSR1, PADI2, PAG1, PALM2AKAP2, PALM3, PANX2, PCDHB14, PCSK1N, PDZD4, PFKFB4, PHOSPHO1, PI3, PKP1, PLA2G4D, PLCH2, PLEKHB1, PNCK, PPFIA4, PPP2R2C, PRKCG, PRR36, PSD, PTGIR, PTH1R, RAB11FIP4, RAB26, RAB3A, RASD2, RASGRP2, RASSF4, RBBP8NL, RCOR2, RGS16, RGS9, RHCE, RNASE4, RNF223, RORA, RTL1, RTL5, RTN4RL2, SAMD1, SAMD11, SCN4B, SDR16C5, SERPIND1, SERPING1, SESN3, SHISAL1, SIX2, SLAMF9, SLC17A7, SLC1A1, SLC29A2, SLC29A4, SLC40A1, SLC45A1, SLC51A, SLC6A6, SLC6A8, SLC9A5, SLC9A9, SLITRK4, SORL1, SPON1, SPRY1, SSTR2, ST3GAL5, STC1, STOX1, SYT7, TBX6, THY1, TIPE3, TKTL1, TMCC2, TMEM221, TMEM74B, TMEM8B, TMOD1, TNFRSF1B, TNFSF14, TNS1, TP53I11, TPPP, TRARG1, TRIB2, TSPEAR, TTC9, TUBB2B, TUBB4A, UCN2, VASH2, VWA1, WFDC2, WFDC3, WNT11, YPEL4, ZNF467, ZNF556, ZP1

Column: 41598_2026_73915_MOESM3_ESM.xlsx-T24_Con_vs_W0166-Gene
Genes (807): ABAT, ABCB4, ABCD1, ABCG1, ABCG4, ACAP1, ACER2, ACHE, ACOD1, ADAM33, ADAMTS15, ADAMTSL4, ADARB2, ADCY5, ADGRA2, ADGRB1, ADGRB2, ADGRL1, ADGRL2, ADM, ADRA2C, ADSS1, AIF1L, AKR1B15, AKR1C1, AKR1C3, ALDH1L2, ALDOC, ALOX12B, ALOX15, ALPG, AMIGO2, AMZ1, ANG, ANGPTL4, ANK3, ANKRD1, ANKRD37, ANKRD9, ANO1, ANOS1, AOX1, APBA1, APCDD1L, AQP3, AREG, ARG2, ARHGAP6, ARHGEF16, ARK2C, ARL4C, ARRB1, ASB2, ASIC1, ASPNAT, ATG9B, ATP1A3, ATP1B2, ATP8B3, ATRNL1, AXIN2, B3GALT5, B3GNT3, B4GALNT1, B4GALNT3, BAIAP3, BCAS1, BCORL1, BEX2, BEX4, BGN, BHLHE41, BLK, BMF, BMP2, BMP6, BRIP1, BTG2, BTNL9, C11orf96, C14orf132, C1QL1, C1QL4, C1orf21, C2, C2CD4C, C2orf78, C5AR1, C7orf57, CA12, CA9, CABP7, CACNA1A, CACNA2D2, CACNA2D3, CACNG7, CADM4, CALB1, CALCA, CALML6, CAMK1D, CAMK2N1, CAMKK1, CAMSAP3, CAPN12, CARMIL3, CARNS1, CASKIN1, CATSPERZ, CBX2, CCDC110, CCDC40, CCL20, CCL3, CCN2, CCND2, CCNE2, CCNP, CD24, CD300A, CD37, CD6, CD93, CDA, CDC42EP5, CDH1, CDH15, CDK5R2, CDKN1C, CDKN2D, CDON, CDR2L, CEBPA, CELF5, CEP290, CERS1, CFAP77, CFAP96, CFD, CGREF1, CHAD, CHD5, CHRD, CHRM4, CHRNB4, CHST15, CHST2, CILP2, CISH, CKB, CLDN4, CLDN6, CLDN7, CLMN, CMTM8, CNKSR3, CNN1, CNTFR, COL1A1, COL4A4, COL5A1, COL8A1, COL8A2, CORO6, COX6B2, CPM, CRABP2, CRACR2B, CREB3L1, CREG2, CRISPLD2, CRLF1, CSPG5, CSRP2, CXADR, CXCR4, CXXC5, CYGB, CYP1A1, CYP27C1, CYRIA, CYSRT1, CYTH4, DACT1, DACT3, DAPK2, DBP, DDN, DEPP1, DIPK1A, DIPK2A, DIRAS1, DISP3, DKK1, DLL1, DLL3, DLX3, DLX4, DMBX1, DNAAF3, DNAH10, DNAH12, DNAH6, DNAI1, DNM1, DOC2A, DPP4, DTNA, DTX4, DUSP8, DUSP9, EBF4, EDN1, EEF1A2, EEPD1, EFNA3, EFNB1, EFNB3, EGLN3, EGR2, EGR3, EIF5AL1, ELF3, ELFN1, EMID1, EML1, EML6, EN2, ENO2, ENTPD2, ENTPD8, EPB41L1, EPHB3, EPOR, EPPK1, ERBB3, ERICH2, ESAM, ESPN, ESRP1, ESYT3, EYS, F12, FA2H, FAM110C, FAM117B, FAM131C, FAM13A, FAM171A2, FAM222A, FAM43B, FAM78A, FBN2, FBXO2, FCHO1, FGF1, FGF19, FGFR3, FGFR4, FHDC1, FIBCD1, FNDC11, FOXC1, FOXO4, FOXQ1, FRAS1, FTCD, FZD7, GAL, GAL3ST4, GALNT12, GALNT18, GALNT9, GBP1, GCNA, GDAP1, GDF7, GDNF, GDPD3, GEM, GFI1, GFPT2, GIPR, GJB2, GLI1, GLRX, GNAO1, GNAZ, GNG7, GPATCH4, GPR132, GPR153, GPR155, GPR157, GPR162, GPRC5C, GRAP2, GREB1, GRHL1, GRIN1, GRIN3B, GRM4, GRTP1, GSE1, H1-10, H2AC8, H2BC15, H2BC17, HAPLN3, HAS3, HES2, HES7, HILPDA, HKDC1, HOXA13, HPCAL4, HR, HRK, HSF4, HSPA12A, HSPA1L, HSPB8, HTRA1, HVCN1, HYAL3, ICAM5, ICOSLG, ID2, IDO1, IFITM10, IFNL2, IGDCC4, IGFBP1, IGFBP3, IGFN1, IGSF3, IGSF9, IL17C, IL17RD, IL2RB, IL36G, IL36RN, IL6R, IMPA2, INHBB, INKA2, INSIG1, INSM2, INSR, INSYN1, IRS2, IRX5, ISLR2, ISM2, ISYNA1, ITFG2, ITGA11, ITGA2B, ITGA7, ITGAM, ITGAX, ITIH5, ITPKA, ITPR1, IZUMO4, JAG2, JAM3, JPH4, KCNC4, KCNG1, KCNH3, KCNIP3, KCNS3, KCTD15, KHDRBS3, KIF12, KIF1A, KIRREL2, KLF11, KLF15, KLHDC7B, KLHL24, KLK10, KNDC1, KREMEN2, KRT15, KRT33B, KRT75, KRTAP2-3, KRTAP4-8, L1CAM, LBH, LCN1, LCN2, LDHD, LFNG, LGALS9, LIFR, LINGO1, LIPG, LMNTD2, LMOD1, LMTK3, LMX1B, LNX1, LOX, LPAR3, LPAR6, LRATD1, LRFN1, LRP1, LRP4, LRRC15, LRRC3, LRRC32, LTBP1, LYPD3, LZTS3, MAN1A1, MAP3K15, MAP3K8, MAPK15, MAPT, MAST1, MCEMP1, MCF2L, MDGA1, MED12L, MEGF11, MEGF6, MEIS3, METRNL, MEX3B, MMP1, MMP10, MMP15, MMP2, MMP25, MMP9, MROH6, MSS51, MTSS1, MTURN, MUC3A, MUC4, MXI1, MXRA8, MYCL, MYEF2, MYEOV, MYH14, MYO15B, MYORG, N4BP3, NACAD, NALF2, NCAM1, NCAN, NDRG1, NECTIN1, NEO1, NES, NEU4, NEURL1, NEURL1B, NEURL3, NFATC2, NFATC4, NGFR, NIM1K, NKD1, NKD2, NLGN2, NLRC4, NOD2, NOG, NOS3, NOTUM, NPAS1, NPR1, NPTXR, NR1H4, NR4A2, NR4A3, NRARP, NREP, NRROS, NSG1, NT5M, NTN1, NTNG2, NTRK1, NTRK2, NXPH3, NXPH4, NYAP1, OLFM2, OLFML2A, OPRL1, OSR1, OVGP1, OVOL2, P4HA2, PADI2, PAG1, PALD1, PALM2AKAP2, PALM3, PANX2, PAQR5, PARD6G, PBLD, PCOLCE, PCOLCE2, PCSK1N, PCSK4, PDGFRA, PDGFRB, PDK3, PDK4, PDLIM3, PDYN, PDZD4, PELI2, PFKFB3, PFKFB4, PHEX, PHOSPHO1, PI3, PIM1, PITPNC1, PKP1, PLA2G2D, PLA2G4D, PLCB4, PLCH2, PLEKHB1, PLIN1, PLIN5, PLK2, PLLP, PMP22, PNCK, PNRC1, PODXL2, PPARGC1B, PPFIA4, PPL, PPM1J, PPM1L, PPP1R14C, PPP2R2C, PPP4R4, PRDM1, PRDM16, PROM2, PROX1, PRPH, PRR36, PRR5, PRRT1, PRX, PSG2, PSG7, PTAFR, PTGS1, PTH1R, PTPRN, PTPRS, PWWP2B, QTRT1, RAB11FIP4, RAB33A, RAB3A, RAB6B, RAET1G, RAP1GAP, RASD1, RASD2, RASGRP2, RASL10A, RASSF2, RASSF4, RASSF5, RBBP8NL, RCOR2, RDH10, REEP6, RENBP, REPS2, RET, RFPL4A, RFPL4AL1, RFX2, RGCC, RGS16, RGS9, RHBDL1, RHCE, RHOBTB1, RHOV, RIMKLA, RIMS3, RIPOR2, RNASE4, RNF144A, RNF223, ROR2, RORA, RPL3L, RRAD, RRAGD, RSPO3, RTL1, RTL5, RTN4R, RTN4RL2, RUNDC3A, S1PR3, S1PR5, SAMD1, SAMD11, SATB1, SBK1, SCD, SCN1B, SCN4B, SCNN1G, SDC2, SDR16C5, SEMA3B, SEMA6A, SEMA6B, SEMA6D, SERINC4, SERPING1, SESN3, SFXN2, SGK1, SH2B2, SH2D3C, SH3GL3, SHANK3, SHC4, SHH, SHISAL1, SIX2, SLAMF8, SLAMF9, SLC15A1, SLC16A10, SLC17A5, SLC17A7, SLC1A1, SLC1A3, SLC22A3, SLC26A6, SLC29A2, SLC29A4, SLC2A3, SLC30A3, SLC40A1, SLC45A1, SLC51A, SLC5A4, SLC6A6, SLC6A8, SLC7A8, SLC9A3, SLC9A5, SLC9A9, SLCO4A1, SLITRK4, SMAD6, SMIM10L2A, SMIM10L2B, SMPD3, SNAI1, SNAI3, SOCS1, SORCS2, SORL1, SOWAHA, SOX18, SPON2, SPRR2D, SPRY1, SPTBN4, SRD5A3, SRPK3, SRPX, SRRM3, SSTR2, ST3GAL5, ST3GAL6, ST6GAL1, ST6GALNAC2, STC1, STK32A, STMN4, STON1, STOX1, STOX2, SUSD3, SV2B, SYT12, SYT17, SYT7, TAGLN, TBX1, TBX6, TC2N, TCAF2, TCF7, TENM1, TENT5C, TFCP2L1, THBD, THY1, TIGD3, TIMM23B, TINCR, TIPE3, TKTL1, TLCD3B, TLE2, TLR2, TMCC2, TMEM121, TMEM121B, TMEM151A, TMEM151B, TMEM158, TMEM169, TMEM170B, TMEM191B, TMEM217, TMEM221, TMEM253, TMEM37, TMEM38A, TMEM45B, TMEM52, TMEM59L, TMEM61, TMEM74B, TMEM8B, TMOD1, TMPRSS9, TNFRSF1B, TNFSF14, TNFSF18, TNIK, TNNI3, TNS1, TNXB, TP53I11, TPD52L1, TPO, TPPP, TRIB2, TRIM9, TRPC4, TSPAN13, TSPAN18, TSPEAR, TTC9, TUBAL3, TUBB2B, TUBB4A, UGT2B7, UNC13A, UNC5B, UPK1A, USP17L2, USP17L7, USP18, USP2, UTP20, UTS2B, VASH2, VASN, VGF, VSIG2, VWA1, VWA5B2, WFDC2, WFDC3, WHRN, WNT10B, WNT11, WNT7B, WNT9A, YPEL2, YPEL3, YPEL4, ZBP1, ZBTB46, ZCCHC24, ZDHHC11, ZNF280A, ZNF385A, ZNF467, ZNF483, ZNF556, ZNF704, ZP1
